Paper: PMC10681886
Gene lists read by software from the paper's tables and supplementary files (Rummagene). Names were converted to human gene symbols, whatever the organism studied; row order is not kept.

Column: 41375_2023_2027_MOESM2_ESM.docx-0-Hugo_Symbol
Caption: = 32, and 26.4%, n = 29, of patients respectively (Fig. 1A, Supplementary Table **S1**)  Supplemental Table 1
Genes (20): IDH2, JAK2, MPL, ZRSR2, KRAS, RUNX1, SF3B1, PHF6, NRAS, ASXL1, SRSF2, IDH1, TET2, EZH2, U2AF1, CALR, SETBP1, DNMT3A, TP53, CBL
